Paper: PMC8586668
Source: Rummagene, which extracts columns of genes from supplementary tables. Genes are given as human symbols even where the study used another organism, and not in the table's order.

Column: CAS-112-4444-s002.docx-1-Primer_Name
Caption: SDS‐PAGE and transferred onto PVDF membranes. The membranes were incubated with corresponding antibodies (Table **S1**)  Table S1‐S3  Click here for additional data file
Genes (5): IFI44, CXCL10, CCL5, CD274, ISG15
